Source: Rummagene, which extracts columns of genes from supplementary tables. Genes are given as human symbols even where the study used another organism, and not in the table's order.

Genes (14): AQP9, ARHGAP1, BLM, CD274, DES, ELOVL3, FHL2, GRM5, HDAC6, L1CAM, LNPEP, PDPK1, PPBP, TGIF1
Column: 40001_2024_1982_MOESM6_ESM.pdf-96-TGFBI

Genes (13): ACSBG2, ATF2, BCL6, CCND3, HELLS, ITGA2, ITGA5, MBOAT2, NPY4R, PLAUR, PTPA, PTX3, THOP1
Column: 40001_2024_1982_MOESM6_ESM.pdf-97-RAB6A

Genes (14): ADAM17, ADORA1, CBX5, CRYAB, MAPK9, PRKCE, PRKD1, PTPN3, SLC22A7, SP3, SULT1A4, TIMP3, VTN, WARS2
Column: 40001_2024_1982_MOESM6_ESM.pdf-98-BAIAP2L1

Genes (14): AGPAT5, AVPR2, BIRC3, CDO1, CSNK1A1, CXCR1, CXCR2, EPHA4, GNAO1, GRB14, ITK, MYLK, SLC12A2, TRAF3
Column: 40001_2024_1982_MOESM6_ESM.pdf-99-PLK1

Genes (14): A2M, CBX1, CFL1, FCGR3A, GLYAT, HBG1, IGFBP6, INHA, ITGAL, MCL1, PCNA, PIAS4, PTGER4, TXN2
Column: 40001_2024_1982_MOESM6_ESM.pdf-100-FURIN

Genes (12): ATR, CCL4, KRIT1, LIMK1, MEFV, NF2, NPY1R, PREP, PSMC4, S100A8, SERPINB1, SULT1C4
Column: 40001_2024_1982_MOESM6_ESM.pdf-101-MYCN

Genes (14): ACP2, AKAP13, CIITA, CKS1B, CXCL12, ERBB3, FADD, FEN1, GRM1, IBSP, MTMR2, P2RY12, PECAM1, SLC1A7
Column: 40001_2024_1982_MOESM6_ESM.pdf-102-YWHAH

Genes (14): ALPI, ETS1, HIBADH, MCAT, MICB, PANK3, PF4, PIEZO1, PLCB3, RPL13A, SRSF2, ST3GAL5, SULT1C3, YBX1
Column: 40001_2024_1982_MOESM6_ESM.pdf-103-RPS6KA1

Genes (14): ADRA2B, AWAT1, EPHA2, FAR2, FOSL1, FST, IKBKE, IL2RB, IRF3, LCK, PRLHR, PTAFR, SENP2, TPM3
Column: 40001_2024_1982_MOESM6_ESM.pdf-104-SUCLG2

Genes (14): APLNR, ARF1, BMP7, CCNB1, CD47, CTSL, HSD17B6, IL4R, KHSRP, MOGAT1, NUCLEOLIN, PIAS1, PTPRN2, RACK1
Column: 40001_2024_1982_MOESM6_ESM.pdf-105-POLB

Genes (13): CAMKK2, CD81, FCGR2A, FMOD, KRT19, LMOD1, MBOAT1, MUC5AC, PAK2, PCBP1, RECK, SH2B3, SYP
Column: 40001_2024_1982_MOESM6_ESM.pdf-106-CFLAR

Genes (14): ACTC1, CDX2, COL3A1, FYN, GJA1, HAS3, HSPA9, KRT7, LPAR1, MAP2K7, MST1, RYR3, TBP, TFG
Column: 40001_2024_1982_MOESM6_ESM.pdf-107-LEF1

Genes (14): BLK, FMR1, GPR42, JUP, LBP, MAP2K4, NPHS1, SMAD7, ST6GAL1, SYT1, TFF3, UBE2K, XPO1, ZAP70
Column: 40001_2024_1982_MOESM6_ESM.pdf-108-ANK1

Genes (13): ADRA2C, AGPAT4, EPHB4, GHRHR, GLYATL1, GNAI1, IL12RB1, MICA, NRP1, PPP1R1B, REST, ROCK1, TP53BP1
Column: 40001_2024_1982_MOESM6_ESM.pdf-109-TMPO

Genes (13): BBOX1, KIF5B, LHCGR, MYB, OSM, PITPNM1, PRF1, PRKCQ, PTPRN, SLC9A2, THEM4, TLR9, USP8
Column: 40001_2024_1982_MOESM6_ESM.pdf-110-TXK

Genes (13): AREG, DDX20, FGF7, HSF1, IVL, LGMN, NEB, NR2F2, SAFB, SLC7A1, TFPI, TRAPPC10, TYRP1
Column: 40001_2024_1982_MOESM6_ESM.pdf-111-RPL15

Genes (13): BAZ2B, CA3, CCR3, CRHR1, CRKL, DDX1, ECE1, ELOC, ENPP7, FCGR3B, KISS1R, RPS6KA3, SOCS2
Column: 40001_2024_1982_MOESM6_ESM.pdf-112-CTSC

Genes (14): ARRB2, C5AR1, CHI3L1, CSK, DAXX, EPOR, IL33, MPL, PAPPA, PRKCG, ROS1, SPI1, SULT1C2, TMPRSS15
Column: 40001_2024_1982_MOESM6_ESM.pdf-113-TEK

Genes (14): AIF1, BLMH, CRK, GIPC1, HSPB2, ILK, ITIH4, KRT16, NPR1, NRG3, PAX2, PDYN, PTGER1, VAMP2
Column: 40001_2024_1982_MOESM6_ESM.pdf-114-MTF1

Genes (14): AACS, AMDHD1, APLP2, BACH2, BAK1, CPB2, EIF4G1, EZR, IQGAP1, NRG1, NTF3, PIGW, PVALB, SPRY2
Column: 40001_2024_1982_MOESM6_ESM.pdf-115-VEGFC

Genes (13): BDKRB2, BMPR1B, CCL27, CD9, CHGB, FCGRT, GGCT, ITGA3, MPZ, MSN, PGF, TPT1, WEE1
Column: 40001_2024_1982_MOESM6_ESM.pdf-116-MAP2

Genes (13): ARRB1, CAMK4, EGR1, EIF3A, GABBR1, GDNF, HDAC7, IRS4, KRT5, PICK1, SERPINB3, SLC22A9, SND1
Column: 40001_2024_1982_MOESM6_ESM.pdf-117-FSHB

Genes (13): ASIC1, CAMP, CISH, CXADR, CYB561, EEF1D, GTF2I, ITGB4, MINPP1, PELP1, STMN1, TUBA1B, VCL
Column: 40001_2024_1982_MOESM6_ESM.pdf-118-ITCH

Genes (13): BCL2L11, CA14, GPRC6A, H2AX, HAT1, HAVCR1, IFI27, IRF5, MITF, OR51E2, RHO, RYR2, S1PR1
Column: 40001_2024_1982_MOESM6_ESM.pdf-119-FOLR3

Genes (13): CLEC7A, EWSR1, GNRHR, KRT1, LPAR3, NHERF1, NPHS2, OXSM, PTP4A2, PTPRD, SLC15A2, SMG1, TGFB3
Column: 40001_2024_1982_MOESM6_ESM.pdf-120-RGS2

Genes (13): CHRNA7, CR2, EIF2AK2, GSTT2, KRT17, NPPC, PHOX2B, PKN1, PKN2, RAP1A, TTL, TUBB3, VGF
Column: 40001_2024_1982_MOESM6_ESM.pdf-121-CAMK2A

Genes (13): CHEK1, CTNND1, GLCCI1, JUNB, KAT2A, MST1R, NPY2R, PTGER2, RPL3, SRF, SSTR2, VNN2, WNT1
Column: 40001_2024_1982_MOESM6_ESM.pdf-122-GYPB

Genes (14): ANXA6, AXL, CALCR, CD14, CD33, FLT4, GRM2, KRT4, NCF2, NOP2, PLA2G2D, RASA1, SLC18A1, TRB
Column: 40001_2024_1982_MOESM6_ESM.pdf-123-EPX

Genes (14): AP2B1, CANT1, CASP7, CD247, CXCL1, FGF9, ITGAV, MTA1, NECTIN2, P2RY2, PALLD, RRAS2, SLC5A12, TSLP
Column: 40001_2024_1982_MOESM6_ESM.pdf-124-PCM1

Genes (14): DNAJA3, ELK1, FGF1, GAS6, HARS2, IFNAR2, LORICRIN, NBAS, NPHP1, PXN, RPL8, TIAM1, TOR1A, UGT2A1
Column: 40001_2024_1982_MOESM6_ESM.pdf-125-KCNJ6

Genes (14): APEH, CD86, CHRM2, CXCL5, GRPR, KDM4A, LAP3, MMP12, MOGAT3, MSRB1, POU2F2, RCAN1, SSBP1, TUBG1
Column: 40001_2024_1982_MOESM6_ESM.pdf-126-TRAF2

Genes (14): CDC25C, COX4I2, CXCL9, EEF2K, GPR139, GUCA2B, ITGA4, KAT2B, MAP2K3, MIP, MMP7, SLC5A3, TYRO3, UTRN
Column: 40001_2024_1982_MOESM6_ESM.pdf-127-PPP3CA

Genes (14): CD69, EPHA3, GIT2, HDAC5, MERTK, NGB, NR2E3, NTRK3, PPT2, PTP4A1, RNPC3, SH2D1A, SORBS1, TPST2
Column: 40001_2024_1982_MOESM6_ESM.pdf-128-DPYSL2

Genes (14): ADI1, ADORA2B, BID, COL4A1, DLG2, FKBP1A, HCK, ITGA6, MASP1, MTPN, PRG2, RRAS, SLC18A3, TNFRSF9
Column: 40001_2024_1982_MOESM6_ESM.pdf-129-ARHGEF2

Genes (14): ATN1, CCL3, CSF3R, FCGR1A, FOXP2, GP6, HUWE1, MYO18A, NHERF2, NUDT1, POLK, PSIP1, RPL23A, SFTPA1
Column: 40001_2024_1982_MOESM6_ESM.pdf-130-KHDRBS2

Genes (13): C3AR1, CEACAM1, CENPF, CPA1, EIF6, SERPINB2, SLC47A1, SNAI2, SUMO1, TIE1, TNC, TPST1, VEGFB
Column: 40001_2024_1982_MOESM6_ESM.pdf-131-PTPRF

Genes (13): BLZF1, CCNG1, DMPK, DNM3, HIP1, KRT10, LGALS4, MUSK, MYOD1, NOG, OPRD1, SLX9, USP1
Column: 40001_2024_1982_MOESM6_ESM.pdf-132-G3BP1

Genes (13): C4B, CA7, CCL7, COL20A1, GRB10, IFNGR1, IL9, LMX1B, RHOH, ROBO1, ROR2, SELPLG, WNT2
Column: 40001_2024_1982_MOESM6_ESM.pdf-133-PIGR

Genes (13): ADRA1A, CD63, FKBP4, FRK, GADD45A, HLA-DMA, MARCKS, MYO5A, POLR3K, PTPRJ, SMAD1, TNFRSF8, TOP2B
Column: 40001_2024_1982_MOESM6_ESM.pdf-134-DCT

Genes (14): ALCAM, CCR1, EFNB2, FCER2, FZD4, LAT, LYST, NAA10, S100A1, S100A7, SEMA3A, TJP1, TSG101, VASP
Column: 40001_2024_1982_MOESM6_ESM.pdf-135-SLC6A6

Genes (13): CEACAM3, FER, FGF8, HTR1B, LHX3, MAP3K11, MAP3K14, NRXN1, PATJ, PSMD4, RANBP9, RAPGEF3, RPL19
Column: 40001_2024_1982_MOESM6_ESM.pdf-136-STAT2

Genes (14): BCAR1, CCR7, CD163, CEACAM7, DDR2, DRD5, FPR1, KRT9, MAP3K1, NCAM1, RALA, SEC23IP, SSTR5, TRPC3
Column: 40001_2024_1982_MOESM6_ESM.pdf-137-SOS2

Genes (14): ADRA1B, ARF6, BLNK, CARNS1, CDH23, FGF10, HGS, KTN1, NEDD4, NUCB1, PRMT3, PTPN13, RPL23, WASL
Column: 40001_2024_1982_MOESM6_ESM.pdf-138-UBE3C

Genes (13): ABCC11, CALB2, DLG3, EDN3, EREG, GLRB, GRK6, NOLC1, PDGFA, S100A4, SULT6B1, THY1, TNFAIP6
Column: 40001_2024_1982_MOESM6_ESM.pdf-139-CSN2

Genes (13): AQP1, ATP2C1, BDKRB1, CREM, DIABLO, FLOT2, H1-2, HRH2, NRP2, OGDHL, PSME3, PTPN12, RPS6KA5
Column: 40001_2024_1982_MOESM6_ESM.pdf-140-PLCL1

Genes (14): ARHGEF1, BMX, CDH5, CHRM1, HCAR3, IL10RA, MAPK12, MYOZ2, NISCH, NRG4, PTPN6, PTPRA, PTPRS, SLC6A11
Column: 40001_2024_1982_MOESM6_ESM.pdf-141-CAPN1

Genes (14): ARHGEF7, BBS9, DUSP2, EPS15, LCP2, MAGI3, MAP1B, MAP4K4, MCM7, PNOC, RELN, STAT4, TPTE, TTK
Column: 40001_2024_1982_MOESM6_ESM.pdf-142-FES

Genes (14): AP2M1, BYSL, CD82, DUSP4, LRPAP1, NES, NTF4, OPRK1, POLI, PTGFR, SHROOM3, SIGLEC7, SSTR1, TUBA4A
Column: 40001_2024_1982_MOESM6_ESM.pdf-143-PIP5KL1

Genes (14): C5, CD80, CORT, DUSP6, GRIN3A, H2BC12L, IL18R1, KAT6A, MYOG, NMUR1, RPL26L1, SEMA3C, SEMA7A, SIGLEC5
Column: 40001_2024_1982_MOESM6_ESM.pdf-144-DDX60L

Genes (13): GIT1, HOXA10, IFNAR1, IRF8, MAP2K6, PENK, PGAM4, PTPDC1, RAB9A, SCG2, SNTA1, TRIM27, ZDHHC13
Column: 40001_2024_1982_MOESM6_ESM.pdf-145-HAPLN1

Genes (13): DSG2, EPHB2, FPR2, IL32, LIFR, MPIG6B, OPRL1, PDLIM5, SLC7A10, SNCG, TLK2, ZDHHC2, ZFP36
Column: 40001_2024_1982_MOESM6_ESM.pdf-146-SSTR4

Genes (14): CD2, DUSP3, EEA1, GAB2, IL21, LIPI, LYVE1, OMD, PTGIR, PTPRO, RBL2, SRP19, VIPR1, ZDHHC18
Column: 40001_2024_1982_MOESM6_ESM.pdf-147-PITX2

Genes (14): CCNT1, EPHA7, GRM3, HAND2, ICA1, ICAM3, KCNJ4, LIMK2, LTK, NRTN, OSMR, PTGDR2, SFRP1, TGOLN2
Column: 40001_2024_1982_MOESM6_ESM.pdf-148-IL13RA1

Genes (13): AKAP1, ASCL1, BRD8, CAPN2, CCNB2, EFNB1, FGF4, HMGN2, LGALS13, POU2AF1, RYK, SULF1, TPPP3
Column: 40001_2024_1982_MOESM6_ESM.pdf-149-HOXA9

Genes (14): C2CD5, CCL26, CHRNA4, EN2, ERG, KCND3, KIR3DL1, PI3, PTPRB, RNF41, SAG, TAC3, TLR5, TOM1
Column: 40001_2024_1982_MOESM6_ESM.pdf-150-CASP14

Genes (13): ANP32A, CHRNA1, CSTA, FCGR2B, GAP43, LMTK3, PTPRU, RBM14, REG1A, SH3KBP1, SLIT3, TDP1, WAS
Column: 40001_2024_1982_MOESM6_ESM.pdf-151-MVP

Genes (13): ABL2, BCL3, CHRND, EGR2, IL22RA2, PIGF, S100A10, STATH, THBS4, TOLLIP, TRPA1, VAV1, ZKSCAN7
Column: 40001_2024_1982_MOESM6_ESM.pdf-152-ABI2

Genes (14): BAIAP2, CA11, CLEC12A, FCER1G, FGFRL1, GCAT, JPH4, MAP3K2, MSBP2, PMP22, PTPN9, SHB, TBXT, WNT11
Column: 40001_2024_1982_MOESM6_ESM.pdf-153-ELP3

Genes (13): ABI1, CD22, FKBP5, FRS2, GAB1, HECTD2, MATK, PDPN, SCYL1, SNX9, SPN, SV2A, ZYX
Column: 40001_2024_1982_MOESM6_ESM.pdf-154-MUC4

Genes (14): ACKR1, CCR4, CHRNB2, CTSW, FYB1, GLRA1, KTI12, MED30, MPP1, P2RX3, PTK7, RNASE1, TGFB1I1, TRIP6
Column: 40001_2024_1982_MOESM6_ESM.pdf-155-TNR

Genes (14): ACTR3, AQP5, DCTN2, ETV1, HDAC8, LRIG1, MAP4K2, MRPL28, PDIA2, PPP2R3A, PTPRK, SIT1, TRIM22, VEGFD
Column: 40001_2024_1982_MOESM6_ESM.pdf-156-EIF4H

Genes (13): CIT, CLUH, DOK1, EFNA3, EIF3B, FIP1L1, GJB2, GLI2, KAT7, KIFAP3, NRGN, RDX, TEC
Column: 40001_2024_1982_MOESM6_ESM.pdf-157-TDGF1

Genes (14): CALD1, CEBPZ, CLCF1, CRIP1, CTRB1, EFNA2, FOSB, HEMK1, ICAM2, NDN, PTK6, RGS19, SIRPA, TRMT6
Column: 40001_2024_1982_MOESM6_ESM.pdf-158-PTPRG

Genes (14): ADAD1, CCDC6, CDY1, CXCL2, GJB1, GLYATL2, GOLGA5, HECA, ID1, INSRR, S1PR3, SLC38A5, TIRAP, UGT2A3
Column: 40001_2024_1982_MOESM6_ESM.pdf-159-UBE2E2

Genes (14): ADARB1, ANXA4, CASQ2, CD160, CD226, CLDN4, FLT3LG, GET1, LILRB2, MFAP2, PHOX2A, PTPRH, SNX13, TMPRSS2
Column: 40001_2024_1982_MOESM6_ESM.pdf-160-AZU1

Genes (14): ARHGDIB, BAG1, CD244, CDC25B, CTNNA1, DEFB4A, EPS15L1, ERC1, GFRA1, GTF2B, ITGB5, RASA2, SPAG9, TAGLN
Column: 40001_2024_1982_MOESM6_ESM.pdf-161-MYBL2

Genes (14): EFNA1, EPHA1, GLI1, GRIN2C, IL1RAP, IL3RA, LAIR1, MEIS1, P2RY1, PTN, RHOD, SH2B2, TFPT, YES1
Column: 40001_2024_1982_MOESM6_ESM.pdf-162-MSMB

Genes (14): CACNG2, CASP6, CBLB, CBLC, CD3G, CD72, DST, ETF1, IRF2, ISG20, SIGLEC1, SPIB, TGFBR3, ZDHHC20
Column: 40001_2024_1982_MOESM6_ESM.pdf-163-PTPRM

Genes (14): AGFG1, CCL8, DUSP5, FSCN1, GAK, GNPNAT1, HMGN1, LPAR2, MAP3K4, NPSR1, PAX3, RECQL, STYX, TM9SF2
Column: 40001_2024_1982_MOESM6_ESM.pdf-164-PTPRE

Genes (13): CD84, CTNND2, CYTH1, EFNA4, GRIN2D, KLRD1, NCOA4, NECTIN1, PAK3, PRSS3, TESK1, TRIP10, WASF2
Column: 40001_2024_1982_MOESM6_ESM.pdf-165-ZP3

Genes (14): ABCC10, EFS, GMNN, GRM6, GYPC, KIF5A, MAP3K13, NFE2, PLCXD3, PTPRT, RPL10L, SH2D4B, SLC15A4, SORBS2
Column: 40001_2024_1982_MOESM6_ESM.pdf-166-MAP4K1

Genes (14): ADD2, CD6, CDYL, CNTNAP1, CNTNAP2, DFFB, GRB7, GRIP2, KAT6B, MDK, NRBF2, TSC22D3, ZBTB11, ZDHHC21
Column: 40001_2024_1982_MOESM6_ESM.pdf-167-DOCK1

Genes (13): CYRIB, GLRA2, GUCA2A, NEDD9, NFASC, RHOQ, SLC15A3, SNU13, STAM, TREM1, TYROBP, ZDHHC1, ZDHHC17
Column: 40001_2024_1982_MOESM6_ESM.pdf-168-EPHB6

Genes (13): ARHGEF1, BAMBI, CDH3, CDY2A, DNASE1, ETV4, FGR, KAT8, KIR2DL1, SIGMAR1, STX4, TLX1, UBFD1
Column: 40001_2024_1982_MOESM6_ESM.pdf-169-METTL6

Genes (12): CD96, CLEC4D, CRIPT, HDAC11, ITGA1, KCNK3, LACRT, MMP20, PSPN, QPCT, S100A2, STK10
Column: 40001_2024_1982_MOESM6_ESM.pdf-170-CBFA2T2

Genes (12): AFAP1, ARHGEF1, CTRL, FGF5, GRM4, HDAC10, MCF2, NCK1, NSUN5, SS18, TNK2, TSPAN32
Column: 40001_2024_1982_MOESM6_ESM.pdf-171-SPINT1

Genes (13): AKAP12, ARC, CARD16, EPHA8, EPHB1, HCLS1, IL12RB2, LY9, MMP16, MUC2, MYO6, PTPN7, TRPC1
Column: 40001_2024_1982_MOESM6_ESM.pdf-172-VGLL3

Genes (14): ADGRE5, ANGPTL1, CDK20, EPHB3, F2RL2, GDF5, KIR2DS4, NAA30, PTPRR, RAP1B, RGS16, STMN2, VAV3, ZFP36L1
Column: 40001_2024_1982_MOESM6_ESM.pdf-173-KRT20

Genes (13): BTC, C1S, CD177, F2RL3, GTF3A, IRF9, ITGB7, KRT15, MT1E, PTPN4, PTPRZ1, UNC13C, WWC1
Column: 40001_2024_1982_MOESM6_ESM.pdf-174-NMT2

Genes (13): DSG3, EFNA5, ERRFI1, GEM, GRM8, HRG, IL17RD, NCK2, RASGRF1, RHBDF1, SIGLEC12, SLAMF6, VAV2
Column: 40001_2024_1982_MOESM6_ESM.pdf-175-GSDMC

Genes (14): CD300A, CDKL1, EPHA5, GJA4, HTN3, IL5RA, INA, LGR6, METTL2B, NPTX1, PAG1, SEMA3B, SLC17A6, SNX1
Column: 40001_2024_1982_MOESM6_ESM.pdf-176-NRCAM

Genes (14): ACKR5, ASAP1, CHRNE, EPS8, KCNA2, KLRB1, NAA60, PITX3, PTGDR, PURA, SKAP1, SKAP2, TUB, UBASH3B
Column: 40001_2024_1982_MOESM6_ESM.pdf-177-KIR2DL3

Genes (14): CADM2, FZD9, GRIN3B, HGFAC, LILRB4, NUDT6, OXER1, PCDH15, PLXNC1, RIN1, SH3BGRL, SLA2, TOM1L1, ZDHHC3
Column: 40001_2024_1982_MOESM6_ESM.pdf-178-MEOX2

Genes (14): COL17A1, ECE2, FCGR2C, GFRA3, GNRH2, GPR17, GRAP2, GYPE, LNX1, MSLN, S100G, SPAG4, STON2, UBE2NL
Column: 40001_2024_1982_MOESM6_ESM.pdf-179-RASA3

Genes (13): ABT1, AFDN, DAB1, DRAM1, EDN2, JMJD6, METAP2, RAB39B, SLC24A3, SLC9A6, ZC2HC1A, ZDHHC4, ZDHHC7
Column: 40001_2024_1982_MOESM6_ESM.pdf-180-AKAP5

Genes (13): ARTN, ATP6V1D, CNTN2, LILRA4, LILRB1, MMP25, MUC3B, NTN1, P2RX1, PAEP, SLC17A7, TOB1, ZMYM2
Column: 40001_2024_1982_MOESM6_ESM.pdf-181-TRPC4

Genes (12): ADRA1D, ANGPT4, CD48, DOK2, ETV7, FCAR, KIF5C, SH2D2A, SH3BP5, SHC3, SWAP70, TCEAL1
Column: 40001_2024_1982_MOESM6_ESM.pdf-182-Unnamed_0

Genes (12): CHN2, DPYSL3, EFNB3, ERVW-1, GRAP, GZMA, INSL4, INTS2, RPH3A, SH2D1B, ZDHHC11, ZDHHC9
Column: 40001_2024_1982_MOESM6_ESM.pdf-183-SLAMF1

Genes (12): C1R, CNKSR1, FRS3, GNE, IL33R, OCM2, PGGT1B, PPP1R12C, PTPRCAP, SLC1A6, TAPBP, ZFP36L2
Column: 40001_2024_1982_MOESM6_ESM.pdf-184-SEZ6L2

Genes (14): GRIK3, GRIK5, GTF3C4, H3-4, JUND, MPDZ, NAA20, PADI4, POLH, PTMA, SHANK3, ZDHHC24, ZDHHC6, ZDHHC8
Column: 40001_2024_1982_MOESM6_ESM.pdf-185-HEBP1

Genes (12): ACKR2, MYO7A, NPTX2, OMP, PPP1R9B, RLN2, SLC4A10, ZDHHC12, ZDHHC14, ZDHHC15, ZDHHC16, ZDHHC19
Column: 40001_2024_1982_MOESM6_ESM.pdf-186-PDS5B

Genes (13): AGAP2, CACNG3, CCR10, DCAF4, GJB6, GRIK4, RSL24D1, TACR2, TMC2, TMEM37, TRAK1, TRPM1, ZDHHC22
Column: 40001_2024_1982_MOESM6_ESM.pdf-187-NAA11

Genes (13): C4BPA, CACNG1, CRYBA1, GRINA, MRGPRD, P2RY4, P2RY6, RCOR1, TAAR6, TMC1, TRAK2, USH1C, ZNF521
Column: 40001_2024_1982_MOESM6_ESM.pdf-188-KEL

Genes (6): CACNG4, CACNG8, CST2, GRIPAP1, OR51E1, PCDHGC3
Column: 40001_2024_1982_MOESM6_ESM.pdf-189-HBB-LCR

Paper: PMC11285334 (part 2 of 2)
